Paper: PMC12009233
Source: Rummagene, which extracts columns of genes from supplementary tables. Genes are given as human symbols even where the study used another organism, and not in the table's order.

Column: 11739_2025_Article_3871.nxml-Table_3-Gene
Genes (5): CARMIL2 ORAI1 STAT1 STAT3 TNFRSF13B
